Gene lists read by software from the paper's tables and supplementary files (Rummagene). Names were converted to human gene symbols, whatever the organism studied; row order is not kept.

Genes (873): ABCA2, ABHD6, ABI3BP, ABTB3, ACAP3, ACER3, ACIN1, ACSL3, ACTB, ACTG1, ADAMTS17, ADAMTSL3, ADCY8, ADCYAP1R1, ADD1, ADD3, ADGRA3, ADI1, ADNP, AFAP1, AFG2A, AGAP1, AGPAT4, AK5, AKAP12, ALDOA, ALK, ANK1, ANKIB1, ANKMY1, ANKRD10, ANKRD28, ANKZF1, ANO4, ANXA4, AP3B1, APBB2, APIP, APLP1, APPBP2, ARFRP1, ARHGAP12, ARHGAP17, ARHGAP22, ARHGAP42, ARHGAP5, ARID2, ARL17B, ARL4C, ARPP19, ARSB, ARX, ASIC2, ASPNAT, ASTN2, ASXL1, ATAD2B, ATG10, ATM, ATP10A, ATP1B1, ATP1B2, ATP6AP1, ATP8A1, ATP8B4, ATRNL1, B2M, BAALC, BACH2, BAG3, BAZ2B, BBS9, BBX, BCAS2, BCL11B, BMP7, BOD1L1, BPTF, BSG, BTBD7, BTG1, C12orf57, C1QL1, C1orf21, C1orf56, C2orf72, C8orf34, CA10, CA8, CACNB2, CADM1, CADPS2, CALD1, CALN1, CALR, CAMK2D, CAMK2G, CAMK2N1, CAMKMT, CANX, CAPN7, CAPZB, CASK, CAST, CC2D2A, CCDC7, CCK, CCNL1, CD46, CDC14B, CDC42SE1, CDH10, CDH12, CDH13, CDH20, CDH4, CDH9, CDK19, CEMIP, CEP85L, CEP97, CFL1, CHN1, CHST11, CIB1, CIRBP, CKB, CLASRP, CLCN7, CLIP4, CLK1, CLK3, CLSTN2, CLU, CLUH, CNBP, CNOT1, CNOT2, CNTN4, CNTN5, CNTNAP2, CNTNAP3, CNTNAP3B, CNTNAP4, CNTNAP5, COBLL1, COG4, COL21A1, COL4A1, COL4A3, COL5A2, COL6A1, COMMD10, CPEB2, CPSF7, CREB5, CRH, CRYAB, CRYBG3, CSGALNACT1, CSMD1, CSMD3, CSNK1A1, CSPG5, CTNNA1, CTNNA2, CTNNA3, CTNNB1, CTSS, CUX1, CWF19L2, CXXC4, CXXC5, CYB5R4, CYFIP1, CYP4V2, CYSTM1, DAB1, DARS1, DAZAP1, DCAF16, DCC, DCTN4, DDX18, DDX5, DENND2A, DENND2B, DENND4C, DENND5A, DGKB, DGKD, DGKG, DHX32, DHX9, DIAPH2, DIPK2A, DLC1, DLG1, DMTF1, DNAJA4, DNAJB1, DNAJB6, DNAJC6, DNER, DNM2, DNM3, DOCK4, DOCK7, DONSON, DPP10, DPP6, DPP7, DRAM2, DRC8, DSCAM, DSCAML1, DSE, DTNA, DUSP16, EDF1, EDIL3, EEF1A1, EEF2K, EGR1, EIF1, ELMO1, ELOVL5, EML2, ENAH, ENO1, ENOX2, EPHA6, EPHB1, ERBB4, ERI1, ERMP1, ESRRG, FAAH, FAM110B, FAM171B, FAM20C, FCHSD2, FGD4, FGF1, FGF13, FGF14, FGFR2, FGGY, FNBP1, FNDC3B, FOS, FOXO3, FREM1, FRMD4A, FRMD4B, FRMD5, FSTL5, FTL, FUBP1, FUT9, FYN, GAB2, GABARAPL2, GABBR1, GABRB1, GAD1, GAD2, GAK, GALNT13, GALNT2, GALNTL6, GAN, GANAB, GATAD2A, GBE1, GDF11, GLIPR1, GNA13, GNA14, GNAI1, GNAO1, GNAS, GNG7, GOLIM4, GPC5, GPC6, GPM6A, GPM6B, GPS2, GRAMD1A, GREB1L, GRIA4, GRID1, GRID2, GRIK2, GRIK3, GRIN3A, GRIP1, GRM7, GRM8, HBS1L, HDAC9, HERPUD2, HEXD, HIP1, HIPK2, HLA-A, HMGCS1, HMGN3, HMGN5, HNRNPA3, HNRNPH3, HNRNPK, HNRNPM, HNRNPR, HPSE2, HS6ST3, HSF1, HSP90AA1, HSPA1A, HSPA1B, HSPA5, HSPA8, HSPB1, HSPH1, IFNAR2, IGF1, IGSF11, IL1RAP, IL1RAPL1, IL6ST, INTS11, INTS6, INVS, IQCJ-SCHIP1, IQCK, IQGAP2, IRF2BP2, IRS2, IST1, ITCH, ITFG2, ITGB1, ITM2B, ITM2C, ITPR2, ITPRID2, JDP2, JUN, JUNB, JUND, KAT2A, KAZN, KCNAB1, KCNC2, KCND2, KCNIP1, KCNIP4, KCNQ5, KCTD8, KDM6B, KHDRBS3, KIAA0930, KIAA1217, KIDINS220, KIF26B, KIFC3, KIRREL3, KIZ, KLF3, KLHDC1, KLHL20, KLHL32, KLHL5, KMT2C, LAMA4, LANCL1, LAPTM4B, LCORL, LDLRAD4, LENG8, LEPR, LGALS1, LHFPL3, LIMA1, LINGO2, LIPA, LMTK1, LPP, LPXN, LRCH3, LRP1B, LRRC1, LRRC4C, LRRN1, LRRTM4, LSAMP, LUZP2, LYPD6, MAF, MAFB, MAML3, MAN2A1, MANBA, MANF, MAP4K4, MAP7, MAT2A, MBNL1, MCC, MCM9, MCMBP, MDGA2, MDM2, MECOM, MEF2A, MEF2C, MFHAS1, MFSD12, MGAT4C, MGST2, MKNK1, MKRN3, MMP16, MND1, MOB3A, MOB3B, MTCL2, MTSS2, MTUS1, MYBPC1, MYL6, MYO10, MYO16, MYO1E, MYRFL, NACA, NACC2, NAP1L4, NAV1, NAV2, NCAM2, NCK1, NCOA2, NCOA6, NCOR2, NEK7, NFIB, NFIX, NHS, NINL, NKAIN2, NKTR, NLGN1, NLGN4X, NLGN4Y, NONO, NOVA1, NPAS3, NPNT, NR1D1, NR3C2, NR6A1, NRF1, NRG1, NRG3, NRGN, NRIP1, NSMF, NSRP1, NSUN7, NTM, NTN4, NUDT22, NUMA1, NXPH1, OAZ2, OFD1, OOEP, OPCML, OPHN1, OSBPL9, PABPN1, PAM, PAQR8, PAWR, PAXBP1, PCBP4, PCDH11X, PCDH15, PCDH17, PCDH7, PCDH9, PCF11, PCGF5, PCP4, PCSK5, PDE1A, PDE1C, PDE3B, PDE4B, PDE8A, PDIA3, PDZD2, PDZRN3, PDZRN4, PEBP1, PEG10, PELI1, PER3, PFDN5, PHACTR1, PHACTR3, PHACTR4, PHC2, PHF10, PHIP, PHLDA1, PHYHIPL, PID1, PIDD1, PIEZO2, PIGC, PKD2, PKP4, PLA2G4C, PLCH1, PLCL1, PLCXD3, PLD5, PLEKHA7, PLEKHG1, PLEKHH2, PLOD2, PLPP1, PLXDC2, POSTN, PPARD, PPARGC1A, PPIA, PPM1B, PPP1R10, PPP2R1B, PPP2R2B, PPP2R3C, PREX1, PRKCA, PRKD1, PRKG1, PRNP, PRPF38B, PSAP, PSMD10, PTCHD4, PTGES3, PTHLH, PTMA, PTPRD, PTPRE, PTPRG, PTPRK, PTPRM, PTPRT, PTPRZ1, PVALB, PXK, QKI, RAB10, RABAC1, RAF1, RALYL, RASGEF1C, RASGRF2, RASSF8, RBFOX1, RBM4B, RBMS3, RBPJ, RDX, RECQL5, RELN, REV3L, RFC1, RFX3, RGS5, RGS6, RHBDD1, RHOBTB3, RIMKLB, RNF13, RNF130, RNF144A, RNF144B, RNF213, RNF220, ROBO1, ROBO2, ROGDI, RORA, RPA1, RPL10, RPL11, RPL19, RPL23A, RPL24, RPL29, RPL30, RPL31, RPL32, RPL35, RPL37A, RPL38, RPL8, RPLP2, RPS15, RPS16, RPS19, RPS20, RPS25, RPS27A, RPS28, RPS29, RPS4X, RPS6, RPS6KA2, RPS8, RPS9, RPSA, RTCB, RUNX2, RYBP, RYR1, SAMHD1, SAT1, SCAND1, SCARB2, SCD5, SCG2, SCG3, SCML1, SCN1A, SCRG1, SDC3, SDCBP, SDCCAG8, SDK1, SEC14L1, SECISBP2L, SEL1L, SELENOK, SELENOW, SEMA6D, SERPINB9, SERPINH1, SEZ6L, SF1, SFMBT2, SFPQ, SFSWAP, SGCD, SGCE, SGCZ, SGK1, SGTA, SH3D19, SHTN1, SIRT2, SLC12A2, SLC17A7, SLC18B1, SLC1A4, SLC22A23, SLC24A2, SLC24A3, SLC35F1, SLC39A11, SLC3A2, SLC44A1, SLC6A1, SLC6A11, SLC6A8, SLC7A1, SLC8A1, SLC9A9, SLF2, SLIT2, SMARCC1, SMCO4, SMURF1, SNCAIP, SNCG, SNRNP70, SNRPD2, SNTG1, SNX6, SON, SORBS1, SORCS1, SORCS3, SORL1, SOX11, SOX5, SOX6, SP3, SPARCL1, SPART, SPG11, SPOCK1, SPOCK2, SPOCK3, SPP1, SPRY2, SPSB3, SQSTM1, SRCIN1, SRGAP2C, SRP14, SRRM1, SRRM2, SRSF2, SS18, SST, ST3GAL5, ST6GALNAC3, ST8SIA1, ST8SIA4, STAG1, STAG2, STAMBP, STARD13, STIM2, STMN1, STRIP2, STX8, STXBP3, STXBP6, SUMF1, SWT1, SYMPK, SYNDIG1, SYNRG, SYT1, SYT11, SYT17, TAB2, TAC1, TACC1, TAF3, TAFA1, TAFA2, TAFA4, TANC1, TAOK3, TAPBP, TBC1D22A, TBCB, TCEAL4, TCF12, TDRD3, TENM1, TENM2, TENM3, TET2, TEX264, TF, TGFB2, THSD7A, THSD7B, TIAM1, TIMP2, TJP2, TLE2, TMBIM6, TMC7, TMEFF2, TMEM132C, TMEM151A, TMEM165, TMEM184B, TMEM259, TMEM47, TMSB10, TMSB4X, TMTC2, TNIK, TNK2, TNR, TNRC18, TOB1, TOM1L2, TOX, TOX3, TPD52L2, TPPP, TPR, TRA2B, TRAK1, TRHDE, TRIM2, TRIM26, TRIM8, TRPM3, TRPS1, TSC22D2, TSPAN7, TUBA1A, TUBA1B, TUBB2A, TUBB4A, TUG1, TVP23B, U2SURP, UBA1, UBASH3B, UBB, UBE2H, UBL3, UBL5, UBXN2A, UBXN7, UNC5B, UNC5C, UNC5D, USP32, USP53, UVRAG, VAV2, VAV3, VGF, VPS54, VWC2, VWC2L, WAPL, WIF1, WLS, WWOX, WWP2, XKR4, XYLT1, YIPF6, ZBTB1, ZBTB26, ZC3H11A, ZC3H12C, ZEB1, ZEB2, ZFAND5, ZFPM2, ZFYVE16, ZHX3, ZMAT3, ZNF135, ZNF189, ZNF281, ZNF326, ZNF365, ZNF385D, ZNF451, ZNF496, ZNF516, ZNF518A, ZNF521, ZNF532, ZNF536, ZNF565, ZNF611, ZNF652, ZNF704, ZNF717, ZNF804A, ZNF804B, ZNF83, ZSCAN29
Column: Table_3.XLSX-IN-PV-Symbol

Genes (887): ABCA2, ABCB1, ABCF1, ABHD2, ABI1, ABLIM1, ABTB3, ACER3, ACOT11, ACSL3, ACTB, ACTG1, ADAMTS17, ADAMTSL3, ADCY8, ADCYAP1R1, ADD3, ADGRG6, AGAP1, AGPAT4, AGTPBP1, AK5, AKAP12, AKAP13, ALCAM, ALDOA, ANAPC16, ANAPC2, ANAPC5, ANK1, ANKAR, ANKFN1, ANKRD12, ANO4, APC, APIP, APLP1, APOE, ARHGAP1, ARHGAP12, ARHGAP21, ARHGAP6, ARHGEF4, ARID2, ARL17B, ARL4C, ARL8A, ARPP19, ARSB, ARX, ASIC2, ASRGL1, ASTN2, ASXL1, ATAD2B, ATF7IP, ATP13A1, ATP1B1, ATP1B2, ATP2B4, ATRNL1, B2M, BAALC, BACH1, BACH2, BAZ2B, BBS9, BCL11B, BIN1, BIRC2, BKGD, BOD1L1, BPTF, BRD10, BRINP3, BRWD3, BSG, BTBD7, C11orf65, C12orf57, C1QL1, C6orf62, C8orf34, CACNA2D1, CACNB2, CADPS2, CALD1, CALN1, CALR, CAMK2D, CAMK2G, CAMK2N1, CANX, CAPZB, CARMIL1, CASK, CBLB, CCDC200, CCDC50, CCK, CCNL2, CD46, CD59, CD63, CDC14B, CDC73, CDH10, CDH12, CDH13, CDH4, CDH9, CDK19, CDK5RAP2, CDK5RAP3, CELF2, CEMIP, CEP164, CEP85L, CEP97, CFL1, CGGBP1, CHIC2, CHN1, CHRM3, CIRBP, CKB, CLIP2, CLK1, CLU, CNN3, CNR1, CNTN4, CNTN5, CNTNAP2, CNTNAP3B, CNTNAP4, CNTNAP5, CNTRL, COL25A1, COL6A1, COPE, COPS9, CPE, CRACD, CRB1, CRYAB, CSMD1, CSMD3, CTNNA1, CTNNA2, CTNNA3, CTNNBIP1, CUTA, CUX1, CXXC4, CYTH1, DAB1, DAZAP1, DCAF16, DCC, DCLK2, DCN, DCP1B, DDX18, DDX3X, DDX5, DENND2B, DENND5A, DEPTOR, DGKB, DGKG, DIAPH3, DIP2A, DIP2B, DIPK2A, DLG1, DNAJA4, DNAJB1, DNAJB2, DNAJC3, DNAJC6, DNER, DNM2, DNM3, DOCK4, DOCK7, DOCK9, DPH6, DPP10, DPP6, DPP7, DPY19L4, DPYD, DPYSL3, DRC11, DSCAML1, DTNA, DUSP1, EDF1, EDIL3, EEA1, EEF1A1, EEPD1, EFCAB14, EGFR, EGR1, EHMT1, EIF1, EIF5, ELF2, ELFN1, ELL2, ELOVL5, EML4, ENAH, ENO1, ENOX2, ENPP4, EPC1, EPHA6, EPHB1, EPM2A, EPN2, EPSTI1, ERBB4, ERBIN, ERMP1, ESRRG, FAAP100, FAAP20, FADS1, FAM171B, FANCL, FARP2, FAT3, FAU, FBN2, FBXO30, FCGR2B, FCHSD2, FDFT1, FGD4, FGF1, FGF12, FGF13, FGF14, FGGY, FHIP2B, FNBP1, FOS, FOSB, FRMD5, FRYL, FSCN1, FSTL5, FTL, FUBP1, FUT8, FUT9, G3BP1, GAA, GABARAPL2, GABBR1, GABRB1, GAD1, GAD2, GALNT13, GALNT2, GALNTL6, GAN, GANAB, GARRE1, GIPC1, GNAO1, GNAS, GPAA1, GPBP1L1, GPC5, GPC6, GPM6A, GPM6B, GPRC5B, GPS1, GRIA4, GRID1, GRID2, GRIK1, GRIK2, GRIK3, GRIN3A, GRM3, GRM7, GTF2IRD2B, H2AZ2, HBS1L, HDAC7, HDAC9, HFM1, HIF1A, HIPK2, HIPK3, HMGCS1, HMGN3, HMGN5, HNRNPA2B1, HNRNPH1, HNRNPK, HNRNPM, HNRNPR, HNRNPU, HPF1, HS3ST4, HS3ST5, HS6ST3, HSP90AA1, HSP90B1, HSPA1A, HSPA1B, HSPA8, HSPB1, HTR2C, HTRA1, IFNAR2, IFT88, IKZF5, IL1RAPL1, IL3RA, IL6ST, ILF3, ILKAP, INO80E, INPP4B, INSIG1, INVS, IQGAP1, ISG15, ITCH, ITGAV, ITGB5, ITM2B, ITM2C, ITPR2, IVNS1ABP, IWS1, JUN, JUNB, JUND, KAT2A, KAT2B, KATNAL2, KAZN, KCNAB1, KCNC2, KCND2, KCNIP1, KCNIP4, KCNQ5, KCTD8, KHDRBS3, KIAA1217, KIF13A, KIF13B, KIF26B, KIF27, KIF5B, KIF6, KIRREL3, KIZ, KLF12, KLHL24, KLHL32, KLHL5, KMT2C, KXD1, L3MBTL4, LAMTOR1, LAMTOR4, LCORL, LEKR1, LENG8, LGALS1, LGI1, LHFPL2, LHFPL3, LIFR, LIMA1, LIMS1, LINC02798, LINGO2, LIPA, LMO3, LMTK1, LPAR1, LPGAT1, LPIN2, LPP, LRCH3, LRP1B, LRRC4C, LRRTM4, LSAMP, LSM7, LTBP3, MAD1L1, MAF, MAGT1, MAML2, MAML3, MAN1A1, MAN2A1, MANBA, MAP3K5, MAP4, MAP4K4, MAP7, MAP7D1, MARCHF1, MAU2, MBNL1, MBP, MDGA2, MED14, MEF2A, MEF2C, MFAP3L, MGAT4A, MGAT4C, MGLL, MID1, MITF, MKNK1, MMP16, MPPED2, MSL2, MTMR3, MTSS1, MYL6, MYO10, MYO16, MYO5B, MYO6, MYRFL, NAALADL2, NACA, NAMPT, NAP1L4, NAV2, NCAM2, NCAN, NCOA2, NCOA7, NCOR2, NDRG2, NDST4, NECAB1, NECTIN2, NELL1, NFE2L2, NHS, NICOL1, NIPAL3, NKAIN2, NKTR, NLGN1, NLGN2, NLGN4X, NLGN4Y, NMU, NONO, NOSIP, NOVA1, NPAS3, NPTXR, NPY, NR2C2, NR4A1, NR6A1, NRF1, NRG1, NRG3, NRXN1, NRXN3, NSMCE2, NT5C2, NTN4, NUCLEOLIN, NXPH1, NXPH2, OFD1, OLFM2, OOEP, OPCML, OPHN1, PAAF1, PALLD, PAM, PAN3, PAQR8, PCBP2, PCBP4, PCDH11X, PCDH11Y, PCDH15, PCDH17, PCDH7, PCDH9, PCMTD2, PCP4, PCSK5, PDE1A, PDE1C, PDE3B, PDE4B, PDE7B, PDE8A, PDZD2, PDZRN3, PDZRN4, PEBP1, PEG10, PENK, PFDN5, PFKL, PFN1, PHACTR1, PHACTR4, PHF8, PHLDA1, PICALM, PIEZO2, PIGU, PIK3C2A, PIK3CD, PITPNC1, PKP4, PLA2G4C, PLCH1, PLD5, PLEKHO1, PLOD2, PLPPR1, PLXDC2, PNOC, PNPLA7, POLR2J, PPDPF, PPIA, PPIB, PPM1D, PPP1R15A, PPP1R16B, PPP2R2B, PPP4R1, PPP4R2, PPP6R3, PRIM2, PRKD1, PRKG1, PRNP, PRP4K, PRR14, PSAP, PSD3, PSEN1, PTAR1, PTBP2, PTCHD4, PTGES3, PTMA, PTPN13, PTPRD, PTPRE, PTPRG, PTPRJ, PTPRK, PTPRM, PTPRT, PWWP3A, QARS1, QKI, RAB10, RAB12, RAB31, RAB3B, RAB3IP, RABAC1, RACK1, RAD51B, RAF1, RALGAPA2, RALY, RALYL, RAMP1, RAP1A, RAPGEF1, RASGRF2, RBM41, RBMS3, RCAN1, RELN, RERG, RETREG1, REV3L, RGL2, RGS6, RHOB, RICTOR, RIMKLB, RIN2, RNF130, RNF217, RNF220, RNPEPL1, ROBO1, ROBO2, RORA, RPL10, RPL11, RPL13, RPL18, RPL19, RPL21, RPL23, RPL23A, RPL24, RPL27, RPL27A, RPL28, RPL29, RPL30, RPL31, RPL32, RPL35, RPL36, RPL36AL, RPL37, RPL37A, RPL38, RPL41, RPL8, RPLP1, RPLP2, RPS12, RPS15, RPS16, RPS17, RPS18, RPS19, RPS2, RPS20, RPS23, RPS24, RPS25, RPS27A, RPS28, RPS29, RPS3, RPS4X, RPS4Y1, RPS6, RPS6KA2, RPS6KB2, RPS8, RPSA, RSRC1, RTRAF, RYBP, RYR3, SAMD4A, SAT1, SCAF11, SCARB2, SCG3, SCLT1, SCN1A, SDK1, SEC61B, SECISBP2L, SEL1L, SEL1L3, SELENOW, SEMA5A, SEMA6A, SEMA6D, SEPTIN7, SEPTIN8, SERF2, SERINC5, SETX, SFSWAP, SGCD, SGCZ, SGPP1, SHISA6, SHTN1, SIK3, SLAIN1, SLC12A2, SLC17A7, SLC1A2, SLC1A3, SLC24A2, SLC24A3, SLC27A6, SLC35F1, SLC38A9, SLC4A4, SLC6A1, SLC6A11, SLC7A1, SLC8A1, SLCO3A1, SLF2, SLIT2, SLTM, SMAD2, SMAD5, SMARCC1, SNCG, SNRNP70, SNRPD2, SNTG1, SNX29, SON, SORBS1, SOX1, SOX6, SPAG9, SPARCL1, SPOCK1, SPOCK2, SPOCK3, SPPL2B, SPSB3, SRCIN1, SRGAP2, SRGAP2B, SRP14, SRRM1, SRRM2, SRSF2, SST, ST3GAL5, STAG2, STARD13, STAT3, STMN1, STMN4, STXBP4, STXBP6, SUMF1, SUPT5H, SURF4, SVEP1, SVIL, SYAP1, SYMPK, SYNDIG1, SYNPR, SYT1, SYT11, TAC1, TAC3, TAFA2, TANK, TAOK3, TAPT1, TBC1D22A, TBC1D4, TCEAL9, TCF12, TDRD3, TECR, TENM1, TENM2, TENM3, TESK2, TET2, THSD4, THSD7A, TIAM1, TIMM23B, TIMP2, TJP1, TLE2, TMBIM6, TMC7, TMEFF2, TMEM132C, TMEM47, TMSB10, TMSB4X, TMTC2, TNIK, TNRC18, TOM1L2, TOX, TPM2, TPPP, TPR, TPT1, TRHDE, TRIM2, TRIM24, TRIR, TRMT1L, TRPC4AP, TRPM3, TSC2, TSPAN3, TSPAN7, TTC27, TTLL7, TTYH3, TUBA1A, TUBA1B, TUBB2A, TUBB4A, TUG1, UBAP1, UBASH3B, UBB, UBC, UBE2H, UBL3, UBL5, UBXN1, UEVLD, UNC13C, UNC5D, UPF3A, UPF3B, USP39, USP53, USP6NL, UST, UTRN, UTY, UVRAG, VGF, VPS28, VSIG10, VWC2, WASF3, WBP2NL, WDR11, WLS, WWOX, WWP1, WWTR1, XKR4, XYLT1, YJU2B, YPEL2, YWHAE, ZBTB1, ZBTB20, ZC3H18, ZEB2, ZFAND5, ZFPM2, ZFYVE16, ZHX2, ZHX3, ZMIZ1, ZNF124, ZNF277, ZNF280D, ZNF281, ZNF326, ZNF345, ZNF365, ZNF385D, ZNF428, ZNF430, ZNF462, ZNF521, ZNF536, ZNF565, ZNF611, ZNF644, ZNF708, ZNF717, ZNF804A, ZNF804B, ZNHIT1, ZSWIM6
Column: Table_3.XLSX-IN-SST-Ensemble_id

Genes (886): ABCA2, ABCB1, ABCF1, ABHD2, ABI1, ABLIM1, ABTB3, ACER3, ACOT11, ACSL3, ACTB, ACTG1, ADAMTS17, ADAMTSL3, ADCY8, ADCYAP1R1, ADD3, ADGRG6, AGAP1, AGPAT4, AGTPBP1, AK5, AKAP12, AKAP13, ALCAM, ALDOA, ANAPC16, ANAPC2, ANAPC5, ANK1, ANKAR, ANKFN1, ANKRD12, ANO4, APC, APIP, APLP1, APOE, ARHGAP1, ARHGAP12, ARHGAP21, ARHGAP6, ARHGEF4, ARID2, ARL17B, ARL4C, ARL8A, ARPP19, ARSB, ARX, ASIC2, ASRGL1, ASTN2, ASXL1, ATAD2B, ATF7IP, ATP13A1, ATP1B1, ATP1B2, ATP2B4, ATRNL1, B2M, BAALC, BACH1, BACH2, BAZ2B, BBS9, BCL11B, BIN1, BIRC2, BKGD, BOD1L1, BPTF, BRD10, BRINP3, BRWD3, BSG, BTBD7, C11orf65, C12orf57, C1QL1, C6orf62, C8orf34, CACNA2D1, CACNB2, CADPS2, CALD1, CALN1, CALR, CAMK2D, CAMK2G, CAMK2N1, CANX, CAPZB, CARMIL1, CASK, CBLB, CCDC200, CCDC50, CCDC7, CCK, CCNL2, CD46, CD59, CD63, CDC14B, CDC73, CDH10, CDH12, CDH13, CDH4, CDH9, CDK19, CDK5RAP2, CDK5RAP3, CELF2, CEMIP, CEP164, CEP85L, CEP97, CFL1, CGGBP1, CHIC2, CHN1, CHRM3, CIRBP, CKB, CLIP2, CLK1, CLU, CNN3, CNR1, CNTN4, CNTN5, CNTNAP2, CNTNAP3B, CNTNAP4, CNTNAP5, CNTRL, COL25A1, COL6A1, COPE, COPS9, CPE, CRACD, CRB1, CRYAB, CSMD1, CSMD3, CTNNA1, CTNNA2, CTNNA3, CTNNBIP1, CUTA, CUX1, CXXC4, CYTH1, DAB1, DAZAP1, DCAF16, DCC, DCLK2, DCN, DCP1B, DDX18, DDX3X, DDX5, DENND2B, DENND5A, DEPTOR, DGKB, DGKG, DIAPH3, DIP2A, DIP2B, DIPK2A, DLG1, DNAJA4, DNAJB1, DNAJB2, DNAJC3, DNAJC6, DNER, DNM2, DNM3, DOCK4, DOCK7, DOCK9, DPH6, DPP10, DPP6, DPP7, DPY19L4, DPYD, DPYSL3, DRC11, DSCAML1, DTNA, DUSP1, EDF1, EDIL3, EEA1, EEF1A1, EEPD1, EFCAB14, EGFR, EGR1, EHMT1, EIF1, EIF5, ELF2, ELFN1, ELL2, ELOVL5, EML4, ENAH, ENO1, ENOX2, ENPP4, EPC1, EPHA6, EPHB1, EPM2A, EPN2, EPSTI1, ERBB4, ERBIN, ERMP1, ESRRG, FAAP100, FAAP20, FADS1, FAM171B, FANCL, FARP2, FAT3, FAU, FBN2, FBXO30, FCGR2B, FCHSD2, FDFT1, FGD4, FGF1, FGF12, FGF13, FGF14, FGGY, FHIP2B, FNBP1, FOS, FOSB, FRMD5, FRYL, FSCN1, FSTL5, FTL, FUBP1, FUT8, FUT9, G3BP1, GAA, GABARAPL2, GABBR1, GABRB1, GAD1, GAD2, GALNT13, GALNT2, GALNTL6, GAN, GANAB, GARRE1, GIPC1, GNAO1, GNAS, GPAA1, GPBP1L1, GPC5, GPC6, GPM6A, GPM6B, GPRC5B, GPS1, GRIA4, GRID1, GRID2, GRIK1, GRIK2, GRIK3, GRIN3A, GRM3, GRM7, GTF2IRD2B, H2AZ2, HBS1L, HDAC7, HDAC9, HFM1, HIF1A, HIPK2, HIPK3, HMGCS1, HMGN3, HMGN5, HNRNPA2B1, HNRNPH1, HNRNPK, HNRNPM, HNRNPR, HNRNPU, HPF1, HS3ST4, HS3ST5, HS6ST3, HSP90AA1, HSP90B1, HSPA1A, HSPA1B, HSPA8, HSPB1, HTR2C, HTRA1, IFNAR2, IFT88, IKZF5, IL1RAPL1, IL3RA, IL6ST, ILF3, ILKAP, INO80E, INPP4B, INSIG1, INVS, IQCJ-SCHIP1, IQGAP1, ISG15, ITCH, ITGAV, ITGB5, ITM2B, ITM2C, ITPR2, IVNS1ABP, IWS1, JUN, JUNB, JUND, KAT2A, KAT2B, KATNAL2, KAZN, KCNAB1, KCNC2, KCND2, KCNIP1, KCNIP4, KCNQ5, KCTD8, KHDRBS3, KIAA1217, KIF13A, KIF13B, KIF26B, KIF27, KIF5B, KIF6, KIRREL3, KIZ, KLF12, KLHL24, KLHL32, KLHL5, KMT2C, KXD1, L3MBTL4, LAMTOR1, LAMTOR4, LCORL, LEKR1, LENG8, LGALS1, LGI1, LHFPL2, LHFPL3, LIFR, LIMA1, LIMS1, LINGO2, LIPA, LMO3, LMTK1, LPAR1, LPGAT1, LPIN2, LPP, LRCH3, LRP1B, LRRC4C, LRRTM4, LSAMP, LSM7, LTBP3, MAD1L1, MAF, MAGT1, MAML2, MAML3, MAN1A1, MAN2A1, MANBA, MAP3K5, MAP4, MAP4K4, MAP7, MAP7D1, MARCHF1, MAU2, MBNL1, MBP, MDGA2, MED14, MEF2A, MEF2C, MFAP3L, MGAT4A, MGAT4C, MGLL, MID1, MITF, MKNK1, MMP16, MPPED2, MSL2, MTMR3, MTSS1, MYL6, MYO10, MYO16, MYO5B, MYO6, MYRFL, NAALADL2, NACA, NAMPT, NAP1L4, NAV2, NCAM2, NCAN, NCOA2, NCOA7, NCOR2, NDRG2, NDST4, NECAB1, NECTIN2, NELL1, NFE2L2, NHS, NICOL1, NIPAL3, NKAIN2, NKTR, NLGN1, NLGN2, NLGN4X, NLGN4Y, NMU, NONO, NOSIP, NOVA1, NPAS3, NPTXR, NPY, NR2C2, NR4A1, NR6A1, NRF1, NRG1, NRG3, NRXN1, NRXN3, NSMCE2, NT5C2, NTN4, NUCLEOLIN, NXPH1, NXPH2, OFD1, OLFM2, OOEP, OPCML, OPHN1, PAAF1, PALLD, PALM2AKAP2, PAM, PAN3, PAQR8, PCBP2, PCBP4, PCDH11X, PCDH11Y, PCDH15, PCDH17, PCDH7, PCDH9, PCMTD2, PCP4, PCSK5, PDE1A, PDE1C, PDE3B, PDE4B, PDE7B, PDE8A, PDZD2, PDZRN3, PDZRN4, PEBP1, PEG10, PENK, PFDN5, PFKL, PFN1, PHACTR1, PHACTR4, PHF8, PHLDA1, PICALM, PIEZO2, PIGU, PIK3C2A, PIK3CD, PITPNC1, PKP4, PLA2G4C, PLCH1, PLD5, PLEKHO1, PLOD2, PLXDC2, PNOC, PNPLA7, POLR2J, PPDPF, PPIA, PPIB, PPM1D, PPP1R15A, PPP1R16B, PPP2R2B, PPP4R1, PPP4R2, PPP6R3, PRIM2, PRKD1, PRKG1, PRNP, PRP4K, PRR14, PSAP, PSD3, PSEN1, PTAR1, PTBP2, PTCHD4, PTGES3, PTMA, PTPN13, PTPRD, PTPRE, PTPRG, PTPRJ, PTPRK, PTPRM, PTPRT, QKI, RAB10, RAB12, RAB31, RAB3B, RAB3IP, RABAC1, RACK1, RAD51B, RAF1, RALGAPA2, RALY, RALYL, RAMP1, RAP1A, RAPGEF1, RASGRF2, RBM41, RBMS3, RCAN1, RELN, RERG, RETREG1, REV3L, RGL2, RGS6, RHOB, RICTOR, RIMKLB, RIN2, RNF130, RNF217, RNF220, RNPEPL1, ROBO1, ROBO2, RORA, RPL10, RPL11, RPL13, RPL18, RPL19, RPL21, RPL23, RPL23A, RPL24, RPL27, RPL27A, RPL28, RPL29, RPL30, RPL31, RPL32, RPL35, RPL36, RPL36AL, RPL37, RPL37A, RPL38, RPL41, RPL8, RPLP1, RPLP2, RPS12, RPS15, RPS16, RPS17, RPS18, RPS19, RPS2, RPS20, RPS23, RPS24, RPS25, RPS27A, RPS28, RPS29, RPS3, RPS4X, RPS4Y1, RPS6, RPS6KA2, RPS6KB2, RPS8, RPSA, RSRC1, RTRAF, RYBP, RYR3, SAMD4A, SAT1, SCAF11, SCARB2, SCG3, SCLT1, SCN1A, SDK1, SEC61B, SECISBP2L, SEL1L, SEL1L3, SELENOW, SEMA5A, SEMA6A, SEMA6D, SEPTIN7, SEPTIN8, SERF2, SERINC5, SETX, SFSWAP, SGCD, SGCZ, SGPP1, SHISA6, SHTN1, SIK3, SLAIN1, SLC12A2, SLC17A7, SLC1A2, SLC1A3, SLC24A2, SLC24A3, SLC27A6, SLC35F1, SLC38A9, SLC4A4, SLC6A1, SLC6A11, SLC7A1, SLC8A1, SLCO3A1, SLF2, SLIT2, SLTM, SMAD2, SMAD5, SMARCC1, SNCG, SNRNP70, SNRPD2, SNTG1, SNX29, SON, SORBS1, SOX1, SOX6, SPAG9, SPARCL1, SPOCK1, SPOCK2, SPOCK3, SPPL2B, SPSB3, SRCIN1, SRGAP2, SRGAP2B, SRP14, SRRM1, SRRM2, SRSF2, SST, ST3GAL5, STAG2, STARD13, STAT3, STMN1, STMN4, STXBP4, STXBP6, SUMF1, SUPT5H, SURF4, SVEP1, SVIL, SYAP1, SYMPK, SYNDIG1, SYNPR, SYT1, SYT11, TAC1, TAC3, TAFA2, TANK, TAOK3, TAPT1, TBC1D22A, TBC1D4, TCEAL9, TCF12, TDRD3, TECR, TENM1, TENM2, TENM3, TESK2, TET2, THSD4, THSD7A, TIAM1, TIMM23B, TIMP2, TJP1, TLE2, TMBIM6, TMC7, TMEFF2, TMEM132C, TMEM47, TMSB10, TMSB4X, TMTC2, TNIK, TNRC18, TOM1L2, TOX, TPM2, TPPP, TPR, TPT1, TRHDE, TRIM2, TRIM24, TRIR, TRMT1L, TRPC4AP, TRPM3, TSC2, TSPAN3, TSPAN7, TTC27, TTLL7, TTYH3, TUBA1A, TUBA1B, TUBB2A, TUBB4A, TUG1, UBAP1, UBASH3B, UBB, UBC, UBE2H, UBL3, UBL5, UBXN1, UEVLD, UNC13C, UNC5D, UPF3A, UPF3B, USP39, USP53, USP6NL, UST, UTRN, UTY, UVRAG, VGF, VPS28, VSIG10, VWC2, WASF3, WBP2NL, WDR11, WLS, WWOX, WWP1, WWTR1, XKR4, XYLT1, YJU2B, YPEL2, YWHAE, ZBTB1, ZBTB20, ZC3H18, ZEB2, ZFAND5, ZFPM2, ZFYVE16, ZHX2, ZHX3, ZMIZ1, ZNF124, ZNF277, ZNF280D, ZNF281, ZNF326, ZNF345, ZNF365, ZNF385D, ZNF428, ZNF430, ZNF462, ZNF521, ZNF536, ZNF565, ZNF611, ZNF644, ZNF708, ZNF717, ZNF804A, ZNF804B, ZNHIT1, ZSWIM6
Column: Table_3.XLSX-IN-SST-Symbol

Genes (794): AASDH, ABCA2, ABCD4, ABHD12, ABHD2, ABL1, ACSL3, ACTB, ACTG1, ACVR1, ADAMTS6, ADAMTSL3, ADARB2, ADCYAP1R1, ADD3, AFDN, AGAP1, AGPAT4, AGTPBP1, AKT2, ALDOA, ALK, AMD1, AMFR, ANAPC16, ANKAR, ANKMY1, ANKRD12, ANO4, ANTXR1, ANXA4, APBB2, APLP1, ARHGAP12, ARHGAP21, ARHGAP31, ARHGAP5, ARHGEF10, ARHGEF4, ARL17B, ARL4C, ARL5A, ARX, ASIC2, ASPH, ASPNAT, ASPSCR1, ASRGL1, ASTN2, ATAD2B, ATF7IP, ATG4C, ATP11A, ATP1B1, ATP1B2, ATP6AP1, ATP8A1, ATRNL1, B2M, BACH1, BAG3, BAZ2B, BBX, BCAS2, BCL11B, BIN1, BMP6, BMPR1A, BPTF, BRINP3, BSG, BTG1, BUB3, C12orf57, C12orf76, C1QL2, C1orf21, C6orf62, C8orf34, CA1, CA10, CACNA2D1, CACNB2, CADM1, CALD1, CALR, CAMK2G, CAMK2N1, CAMKMT, CANX, CCK, CCNL1, CCNL2, CCNY, CCS, CDC14B, CDH10, CDH12, CDH13, CDH20, CDHR3, CDIN1, CDKN1B, CELF2, CEP128, CEP164, CEP350, CFL1, CHN1, CHRM3, CHRM5, CHST11, CHST9, CIRBP, CLIP4, CLSTN2, CLU, CMTM8, CNTN4, CNTN5, CNTNAP5, COLGALT2, CORO1C, CPEB2, CPQ, CPSF2, CRACD, CRADD, CREM, CRH, CRIM1, CRYAB, CSMD1, CSMD3, CSTB, CTNNA1, CTNNA2, CTTNBP2, CTTNBP2NL, CUTA, CUX1, CXCL14, CXXC4, CYB5R4, CYFIP1, DCC, DCLK2, DDX3X, DDX5, DENND2A, DENND2B, DENND5A, DGKB, DGKD, DGKG, DIAPH2, DICER1, DIP2B, DLG1, DNAH11, DNAH17, DNAJA4, DNAJB1, DNAJB11, DNAJB6, DNAJC6, DNER, DNM2, DOCK10, DOCK4, DOCK7, DOK5, DOT1L, DPH6, DPP10, DPP7, DPYSL5, DRC8, DSCAML1, DTNA, EDF1, EDIL3, EEF1A1, EGFR, EGLN3, EGR1, EHMT1, EIF1, ELAPOR2, ELMO1, ELOVL5, EML2, EML4, ENAH, ENC1, ENPP4, EPB41L2, EPHA6, EPM2A, ERBB4, ERI3, EVA1C, EYA4, FAM133B, FAM171B, FARP2, FAT1, FAU, FBXL7, FCGR2B, FCHSD2, FEZ1, FGF12, FGF13, FGF14, FIGN, FNBP1, FREM1, FRMD4A, FRMD5, FSTL5, FTL, FUS, FUT9, FYN, GAB2, GABARAPL2, GABBR1, GABPB2, GABRB1, GAD1, GAD2, GAK, GALNT13, GALNTL6, GAN, GANAB, GARRE1, GBE1, GHR, GIGYF1, GNA12, GNAI1, GNAO1, GNAS, GNG7, GPBP1, GPBP1L1, GPC6, GPM6A, GPR173, GPRC5B, GRIA4, GRID1, GRID2, GRIK1, GRIK2, GRIN3A, GRM8, GTF2IRD2B, HAPLN1, HDAC9, HEATR5A, HIPK3, HMGN2, HMGN3, HMGN5, HNRNPA2B1, HNRNPA3, HNRNPH1, HNRNPK, HNRNPM, HNRNPUL1, HPCAL1, HPS4, HPSE2, HS3ST4, HS3ST5, HS6ST3, HSD17B12, HSP90AA1, HSP90B1, HSPA1A, HSPA1B, HSPA8, HSPB1, HSPB8, HSPH1, HYCC1, ID2, IFT88, IGF1, IGSF11, IL1RAPL2, IL6ST, ILF3, ILKAP, INPP4B, INTS6, INVS, IQCK, IRF2BP2, IRS2, ISG15, ITGA8, ITM2C, ITPR2, ITPRID2, JAK1, JAM2, JARID2, JDP2, JUNB, JUND, KAT2A, KATNAL2, KAZN, KCNC2, KCND2, KCNIP1, KCNIP4, KCNQ5, KCTD6, KCTD8, KIAA1217, KIAA1958, KIDINS220, KIF13A, KIF13B, KIF26B, KIRREL3, KIT, KLHDC1, KLHL1, LAMP5, LAMTOR1, LAPTM4B, LDLRAD4, LEPR, LIMA1, LIMK2, LINGO2, LIX1L, LMF1, LPGAT1, LPIN2, LPP, LRCH3, LRMDA, LRP1B, LRRC3B, LRRC4C, LRRTM4, LSAMP, LSM14A, LTBP1, LUZP2, MAF, MAML3, MANBA, MAP3K14, MAP3K5, MAP4K4, MAPK4, MARCHF1, MARCKS, MAT2A, MBNL1, MDGA2, MEF2A, MEF2C, METTL25, MGAT4C, MGAT5, MGLL, MID1, MKRN3, MSI2, MTSS1, MTSS2, MXD4, MYH11, MYH14, MYO16, MYO6, MYRFL, NAALADL2, NACA, NACC2, NAV2, NBPF12, NCAM2, NCAN, NCKAP5, NCOA3, NCOA6, NCOA7, NECAB1, NECTIN2, NECTIN3, NEDD4, NFIB, NFIX, NFKB1, NHLRC3, NKAIN2, NKAIN3, NKTR, NLGN1, NLGN4X, NLGN4Y, NOS1, NOVA1, NPTXR, NR1D1, NR2F2, NR3C2, NR4A1, NR6A1, NRF1, NRG1, NRXN1, NRXN3, NSMCE2, NTM, NTNG1, NXF1, NXPH1, OFD1, OGFRL1, OPCML, OPHN1, OSBPL9, P2RX7, PAK2, PALS1, PAQR8, PARD3B, PARVA, PCBP1, PCDH11X, PCDH11Y, PCDH17, PCDH7, PCDH9, PCF11, PCGF5, PCP4, PCSK5, PDE3B, PDE7B, PDE8A, PDGFD, PDZD2, PDZRN3, PEAK1, PEG10, PELI2, PER3, PFDN5, PGM1, PHACTR1, PHACTR4, PHF8, PHYHIPL, PHYKPL, PID1, PIGN, PIGU, PIK3C2A, PITPNC1, PLA2G4C, PLCB4, PLCH1, PLCL1, PLCXD3, PLD5, PLEKHA7, PLP1, PLXDC2, PNPLA7, POLK, POU6F2, PPIA, PPIE, PPP1R3E, PPP2R5A, PPP4R1, PPP4R3A, PPP4R3B, PRIM2, PRKCA, PRKD1, PRKG1, PRMT1, PRNP, PROX1, PRRC2A, PSAP, PSD3, PSME4, PSMG4, PTCHD4, PTGDS, PTMA, PTPRD, PTPRG, PTPRJ, PTPRM, PTPRT, PWWP2A, PWWP3A, PXK, PYGO1, QKI, RAB11B, RAB3IP, RAB8B, RABAC1, RALGAPA2, RALYL, RANBP17, RAPGEF1, RASGRF2, RASSF8, RBCK1, RBFOX1, RBM10, RBMS3, RECQL5, RELN, REPS1, RERG, REV3L, RFX3, RGS12, RHOBTB1, RICTOR, RIN2, RNF130, RNF217, RNH1, RO60, ROBO1, ROBO2, RORA, RPL10, RPL11, RPL13, RPL18, RPL19, RPL23, RPL23A, RPL24, RPL27, RPL27A, RPL28, RPL29, RPL30, RPL31, RPL32, RPL35, RPL36AL, RPL37A, RPL38, RPL41, RPL8, RPLP1, RPLP2, RPS12, RPS13, RPS15, RPS16, RPS17, RPS18, RPS19, RPS2, RPS20, RPS23, RPS24, RPS25, RPS27A, RPS28, RPS29, RPS3, RPS4X, RPS6, RPS6KA2, RPS8, RPS9, RPSA, RUNX1, SAFB2, SAMD4B, SASH1, SAT1, SCARB2, SCD5, SCG2, SCG3, SCML1, SCN1A, SCRG1, SDCCAG8, SDK1, SEC61B, SECISBP2L, SELENOW, SEM1, SEMA5A, SEMA6D, SENP7, SEPTIN7, SERINC5, SERPINE2, SF1, SF3B1, SFPQ, SFSWAP, SGCD, SGCE, SGK1, SH3D19, SH3GL3, SHC2, SHISA6, SHTN1, SIK3, SIPA1L2, SIPA1L3, SKA2, SLC17A7, SLC20A2, SLC22A15, SLC24A2, SLC30A10, SLC35D1, SLC3A2, SLC44A1, SLC6A1, SLC8A1, SLIT2, SMAD5, SMIM14, SNCG, SNRNP70, SNRPD2, SNRPG, SNTG1, SON, SORBS1, SORCS1, SORT1, SOX1, SOX5, SPARCL1, SPATA6, SPG11, SPOCK1, SPOCK3, SPSB3, SRP14, SRP54, SRRM2, SRSF2, SRSF3, SST, ST3GAL1, ST3GAL5, ST6GAL1, ST8SIA4, STAT3, STAT5B, STIM2, STK10, STK3, STMN1, STX8, SULF1, SUMF1, SVIL, SYAP1, SYMPK, SYNDIG1, SYNPR, SYT1, SYT11, SZT2, TAB1, TAFA2, TALDO1, TAOK3, TBC1D22A, TBCB, TCEAL4, TCEAL9, TENM1, TENM2, TESK2, TF, TGFB1, THOC2, THSD4, TIAM1, TIMP2, TJP1, TLE2, TLE3, TM7SF2, TMBIM6, TMC7, TMEFF2, TMEM132C, TMEM147, TMSB10, TMSB4X, TMTC2, TNK2, TNR, TOB1, TOM1L2, TOX, TOX2, TPD52L1, TRA2B, TRIM2, TRPC3, TRPC4AP, TSC2, TSC22D2, TSHZ2, TSPAN7, TTC28, TUBA1A, TUBA1B, TUBB4A, TUBD1, UBA1, UBAP1, UBASH3B, UBB, UBL3, UBL5, UBQLN4, UNC13C, UNC5C, UNC5D, UPF3A, UPF3B, USP32, USP53, UVRAG, VEGFA, VGF, VPS28, VPS35L, VSTM2B, VWC2, WBP2, WDR1, WDR11, WDR20, WLS, WWC1, WWOX, WWP1, WWTR1, ZBTB20, ZC3H18, ZEB1, ZEB2, ZFAND4, ZFAND5, ZHX3, ZKSCAN1, ZNF141, ZNF146, ZNF226, ZNF331, ZNF33A, ZNF385D, ZNF428, ZNF518A, ZNF536, ZNF565, ZNF608, ZNF611, ZNF644, ZNF678, ZNF717, ZNF75A, ZNF804B, ZNF83, ZSWIM6
Column: Table_3.XLSX-IN-SV2C-Ensemble_id

Paper: PMC7844401 (part 3 of 7)
